Paper: PMC4204891
Gene lists read by software from the paper's tables and supplementary files (Rummagene). Names were converted to human gene symbols, whatever the organism studied; row order is not kept.

Column: pone.0110543.s004.docx-0-Gene
Caption: primer dimers, and efficiency of amplification >95%, <105%. The primer sets are described in **Table S1**  Primer sequences for quantitative RT-PCR. (DOCX)  Click here for additional data file
Genes (6): CYP11A1, CYP17A1, CYP21A2, GAPDH, MC2R, POMC
